Gene lists read by software from the paper's tables and supplementary files (Rummagene). Names were converted to human gene symbols, whatever the organism studied; row order is not kept.

Genes (6): ALPL BMP2 COL1A1 GAPDH SPP1 TGFB1
Column: ADHM-14-0.nxml-Table_3-Gene

Paper: PMC11804838
